Source: Rummagene, which extracts columns of genes from supplementary tables. Genes are given as human symbols even where the study used another organism, and not in the table's order.

Genes (54): B3GNT3, HS3ST3A1, PLTP, FMNL1, BET1, RAB10, TRAPPC3, ARRDC1, EXOC3, CHST7, MEGF10, RAPH1, ATP6V0D2, SNAPIN, SEC16A, SEC24D, AP2S1, EXOC6, OSBPL7, B4GALT1, RAB36, SCD, HYAL1, ACSL4, SEC31A, CHKA, PIP5K1C, PTGFRN, SNX6, VPS13C, NDST1, PACSIN3, STX3, RAB31, COPG1, STXBP1, MVD, ATP6V1G1, MFGE8, STX5, RNF103-CHMP3, ATP6V1A, GORAB, RAB7A, MVK, EXTL3, ATP6V0A2, B4GALT7, ATP6AP2, RNASEK, SH3GLB1, ST6GAL1, ACTR3, SEC61G
Column: mmc2.xlsx-CRISPR_Screen_Hits-Supplementary_Table_2_CRISPR_Screen_Hits_Organized_by_Functional_Relevance_to_Tau_Membrane_Transit

Paper: PMC13671035
